Paper: PMC6008943
Gene lists read by software from the paper's tables and supplementary files (Rummagene). Names were converted to human gene symbols, whatever the organism studied; row order is not kept.

Column: 12864_2018_4865_MOESM8_ESM.docx-0-Geneb
Caption: Among the **8**  Table S5. Association results in Phase 1, Phase 2, and the Phase 1 + 2 meta-analysis (63 phenotypes, 117 SNPs). (DOCX 78 kb)
Genes (62): AAK1, ARHGAP24, ASB3, ATF7IP, CAPZB, CDH18, CHODL, CNTN4, CPVL, DDX42, DHX35, DIP2C, EPAS1, EXPH5, FAM120A, FANK1, FAT3, FAT4, FHOD3, GCLM, GNG12, GRIK1, HS3ST4, JAK1, KANK1, KTN1, L1TD1, LRP11, LYLDT1, MCTP2, METTL4, MMUT, MYH4, OR51B5, OTOL1, PIK3C2B, PISD, PLCG2, PLCXD3, PTPRT, RERE, RNF150, SAMD12, SCHIP1, SETBP1, SGCD, SLC1A1, SLC35F4, SMG6, SNTB1, SOX9, SP4, SPRED2, STK32B, STX8, THSD4, TMOD3, TRERF1, TRPS1, VPS13B, WDR27, ZFHX3
